Paper: PMC3118465
Gene lists read by software from the paper's tables and supplementary files (Rummagene). Names were converted to human gene symbols, whatever the organism studied; row order is not kept.

Column: v1.xml-Table_1-Kinase
Genes (10): NTRK2, DYRK2, DYRK3, HIPK2, PIM1, DYRK1A, CLK1, PIM2, ROS1, HIPK1
